Gene lists read by software from the paper's tables and supplementary files (Rummagene). Names were converted to human gene symbols, whatever the organism studied; row order is not kept.

Genes (10): COL12A1, COL1A2, COL3A1, COL5A1, COL5A2, COL6A2, COL6A3, FBN1, FN1, POSTN
Column: bsr-40-bsr20194192.nxml--Name
Caption: FBN1, COL5a2, COL6a3, COL6a2, and FN1 using cytoHubba. The scoring results are shown in **Table 2**  Top ten in PPI network ranked by MCC methodCOL1A2COL3A1COL5A1POSTNCOL12A1FBN1COL5A2COL6A3COL6A2FN1

Paper: PMC7251326
